Paper: PMC11373120
Gene lists read by software from the paper's tables and supplementary files (Rummagene). Names were converted to human gene symbols, whatever the organism studied; row order is not kept.

Column: 12917_2024_Article_4191.nxml-Table_1-Gene
Genes (8): AHR, CYP1B1, GAPDH, IDO1, IGFBP1, SLC7A5, TDO2, TPH1
